Paper: PMC12246080
Gene lists read by software from the paper's tables and supplementary files (Rummagene). Names were converted to human gene symbols, whatever the organism studied; row order is not kept.

Column: 41467_2025_Article_61577.nxml-Table_1-Mitochondrial_mRNA
Genes (13): MT-ATP6 MT-ATP8 MT-CO1 MT-CO2 MT-CO3 MT-CYB MT-ND1 MT-ND2 MT-ND3 MT-ND4 MT-ND4L MT-ND5 MT-ND6
